Paper: PMC11666898
Gene lists read by software from the paper's tables and supplementary files (Rummagene). Names were converted to human gene symbols, whatever the organism studied; row order is not kept.

Column: 12672_2024_Article_1712.nxml-Table_4-Hub_Genes
Genes (10): BUB1B, CCNA2, CCNB1, CDC20, CDC6, CDK1, CHEK1, MCM2, MCM4, MCM6
